Paper: PMC6855562
Gene lists read by software from the paper's tables and supplementary files (Rummagene). Names were converted to human gene symbols, whatever the organism studied; row order is not kept.

Column: pcbi.1007460.s020.tsv--IncomingRepressorLinkGenes
Caption: in a prostate cancer-specific network with 60,447 activator and 2,105 inhibitor links between genes (**S8 Table**)  Connectivity table of prostate cancer-specific gene regulatory network.(TSV)  Click here for additional data file
Genes (1275): RNF38 LBR HACD3 ZNF350 MYBPC3 RIMOC1 SMNDC1 ZNF491 TMEM8B PIK3C2B SART1 ERG PSMC3IP CAP1 PEX14 PAIP1 FARP2 ATP1B1 CHRNA6 GGT7 RCC2 YKT6 GPR146 DNAJC24 MED15 PIK3C3 COG5 PKD1 TTC7B NUFIP2 HSFX2 SNW1 TEF SLC25A6 DYM TMEM62 IKBKG PGK1 CHPF2 BEND3 HSPB9 PQBP1 UQCRC2 PSEN1 VAMP3 KPNA3 UBTF DOLK SPPL2B ANAPC16 TGDS LAP3 LUM EZH1 DCAF17 ABCF3 EDC4 CWC22 RABL2B SMYD4 POU6F1 CLN3 PRKD2 PSMC6 ARID3B KRCC1 INTS5 IL22RA2 MSI1 SLC7A9 MRPS22 PSMG2 CAPRIN1 DAB2 DNAJC3 ESYT2 WDR73 PLA2G12A TRIM65 NDUFA12 IGSF8 DNAJC30 CX3CR1 CCDC9 ABL2 ZNF707 TGIF2 CDC37 SPATA6 ULK3 SP100 RBM15 PWP1 WSB2 LRRK2 CALCOCO1 TM2D1 CHST14 RASL10A COX7A2 COMMD7 UQCRH ITLN1 POLR2A PLP2 THRA MYEF2 NR1H2 FGB IBTK VEZF1 DCP1A HYAL2 IMMT RMC1 ZC4H2 NKAIN1 MAFG RSPO1 ITGAE HNF1A SPAG11B ETF1 ZNF23 SLC47A1 ITIH4 GGPS1 UBE2N NHLH1 SEPTIN8 SLC43A2 USP40 EFTUD2 COG1 ATXN7L2 DNAJC19 ENAH SDCBP VAMP4 DHX38 BTBD9 SERTAD1 SLC20A2 GPALPP1 ACTR10 EIF1B ZFYVE1 DELE1 ARSD RAB7A FAM131A ESM1 XPA SMG6 FAM120C DNAJB11 HARS2 ATF6 TNFRSF1A ST13 LCAT NMT2 NDUFB1 CCT6A FBXO11 GABARAPL1 ZNF395 ACY1 VNN1 HECA TATDN3 SP110 ZFAND3 PGAM1 STK26 TTLL12 FOXO4 MORF4L1 ZNF141 PTPN3 SGIP1 ANTXR2 KLK4 DAZAP1 HAS1 PRPF38B MCL1 PI4K2A TCP1 TTC39A PPARD ABLIM3 LIX1 TFE3 NECAP2 C1orf159 MARCHF3 RCL1 NDOR1 MPZL1 NAA30 YTHDC1 KMT5B OPTN LAGE3 NUP210 CCT4 ELOVL5 RAP1GAP2 MAD2L2 SRPK1 TMEM18 NCKAP5L FAABTP DCAF16 MDH1 SRD5A2 GATAD2A METTL2A OTUD5 CIRBP MAT2A DAZAP2 ZNF559 TBC1D23 MC4R FAM234A CC2D1B KCNT1 GMDS GGA1 RNF11 GM2A ZC3H18 PFDN1 PCOLCE2 CTSF CD151 MPV17 ANXA4 WFS1 VASN H1-10 XPO1 LARS1 ISG20L2 MMGT1 OVCA2 FBXO21 NSL1 PBX2 NCALD ZNF569 PABPN1 VEPH1 CDH19 ZBED4 HMX2 KLHL12 PSME3 RETREG3 EIF4E PHF7 DTX3 AUP1 RNF10 PXN SKIC2 THAP2 ZNF273 MRPL19 PARM1 PAK1 TAF11 FRS3 DGKD HNRNPAB PLCH2 ATF2 PSMC1 NFATC3 TSKU PACS2 DHRS3 PAK2 PIGH CYP19A1 TKT USPL1 FAM174B CYB5R3 MGAT2 KLHL27 LYNX1 CHIC1 CHRM1 PHC2 FBLN2 RECK SULT1A1 SLC25A25 BAIAP2L1 THRAP3 DHX8 AGFG1 OLFML2A CNOT12 GNB5 ZBTB7B HNRNPD SHMT2 MAPK1 RANBP9 TOMM40L OSMR LETM1 PRKRIP1 NADK TMEM87A PDGFRA IL18 AXIN2 LRFN3 CHGA EIF4A1 RBM12 AP1M1 USP15 VAMP2 COMMD1 KDM5B RAB28 VASP THAP6 BCAR1 MACROH2A2 KLF16 RTN4 DCAF15 GPRC5C SLC44A1 ALKBH8 ZNF417 TRIR SEL1L3 TTYH3 PARVB NECTIN4 TSPAN17 RHOC MYT1 ATP1A1 CLBA1 MTIF3 LASP1 FTSJ1 OSGEPL1 ZKSCAN2 UGT2B10 GADD45GIP1 FOXN3 CTDSP2 BCR KLC4 ZNF526 HERPUD2 MUC15 ARL8A PPP4R1 GATA6 SEMA4F MRPL10 OXNAD1 IL12A ZKSCAN3 SLC16A3 GGA2 ZNF605 DNAH17 SOX8 LDHB ZFP64 NUDT16L1 SMAD4 OXSM PITPNC1 FLOT1 USP5 TMEM215 RNASEK MIOS YIPF1 GNPNAT1 RFX3 TUBA4A CAB39 SLC1A5 LZTR1 LIPC BDH1 RDH13 TAF6 ARHGEF16 SIRT5 NAT14 HLTF OR7C1 PDGFA GAGE2D POMGNT1 TAOK2 MAP1LC3B2 UBXN4 ACOXL ZNF646 ZNF652 EIF2S1 SLC35A4 PTGR1 TSEN2 PCBP4 ZBED11 MARCHF8 NRN1L CDC26 ERGIC1 VPS37C GART THRSP ZKSCAN4 CLN5 TMEM201 PSMD7 YWHAQ HSDL2 SF3A1 SEMA4C CACNA1E ZBTB4 ANKRD40 LMF2 SLU7 SFRP4 TSLIG3A TAF5L ALDH4A1 LRRC37B CYFIP1 RBM7 PRORP DPH1 CEP120 TMEM59 ITM2A RILPL1 CDK2 TNIP2 PIGL ZNF92 TPMT LPAR1 MITF TGM7 BZW1 GNAS GTF3C1 HOXC5 RMND5A CDKAL1 SH3TC1 SLC7A8 GPS2 KLHL21 LTV1 GCNT2 TNS2 OMA1 ZBTB42 SKIL HNRNPM ALKAL1 UBE3A SETD4 AASDH DPH2 POLR1G IRX3 ELOVL1 VOPP1 FBXO48 SERINC2 TMEM127 KIR2DL1 IRF1 BACE1 DPP9 SELENOK SNAP23 PLOD3 SEPTIN9 CCDC149 KBTBD8 POLR3H ERCC8 CCNI2 NOTCH3 KRT4 STK40 ADAM12 BCKDHA UBE2Z ZBED2 ALDH18A1 CD58 PPP2R5E MMAB ARHGAP1 MPPE1 SLC25A44 RAP2C OSBPL7 ZBTB22 ZFYVE9 POLR3E SNX17 TJP3 RSL1D1 SMC3 ZFP90 IMPDH1 BAG1 SSR1 MAP3K6 GHR DUSP8 ASCC1 FAR1 CCDC71 UPB1 IFNGR1 GALNT4 RBM19 JAKMIP3 HSP90AB1 JPT1 C17orf58 TMC5 CYB561 RGP1 GRB2 OGN SDHAF4 AMPD3 SLC48A1 WBP1 AQP11 BLNK ITSN2 IRF4 SPATA24 ZNRF2 KIAA0408 USP53 NFIC PLXNA1 ST14 KCTD9 TBC1D22A PKP1 SLC39A1 MDP1 SMURF1 MED4 FBXL7 RAB20 WDTC1 CCNJ PITPNB TRIM38 MGAT1 NFIA C1orf52 SCEL DCUN1D5 ESRP1 EIF3B EHBP1L1 RAB1A BEND7 SRRT CCDC112 PCDH1 TBC1D22B TAPBPL CYP1A1 ANKRD49 MRPL11 ADI1 TMEM139 ATP6V0C LCN1 DHRS9 RBM47 TAF10 CD99L2 ITLN2 GCNT4 SLTM FBXO46 MAP3K12 CASP4 RBKS SCARF1 NDUFA5 YAF2 CFL1 PEF1 XKR8 RORC C21orf91 BRMS1L INPP1 TTC8 VCP SMARCC2 SLC12A4 DNAL4 CPEB3 GSPT2 TRAPPC2 OSBPL5 KIAA0319L TMEM125 DHX16 NDST2 FAM114A2 TRIP10 TRIM5 ZNF25 MLLT6 ENOPH1 ATP7B SERINC1 CDADC1 ZC3H10 ZPLD1 PTGES2 TIMM17A KLHDC1 METTL13 UBLCP1 PALM STEAP2 ENTPD1 RBM43 NPEPPS TBXAS1 AMTN GUF1 PGS1 PEDS1 SMOC1 ERCC2 ZCCHC4 FNIP1 AP2A2 MIGA2 PRELID3B PTPRZ1 IFT80 ZNF236 PDCD11 ZNF74 SP1 SOX13 SRXN1 RILPL2 PPP1R14C FERRY3 FAM241B CD2AP IRAK1 AKIRIN1 GNAI2 LARP1 NOB1 SPATS2L MAP2K3 ANO7 RAD23A LSM14B FTO GNA14 ATP6V1G1 FLRT2 SPR TUBA8 BCL7A MAP2K4 DTD1 GZMA CUL9 MYD88 SNAI2 PAX6 INPP5E PDCL3 COPS8 PCNA TMEM185B ZNF776 CPSF3 MRPL2 SOX14 FOXI1 SGK2 TBCCD1 BCORL1 SLC35B2 ILF3 SERTAD3 STK38 ZNF429 TMEM79 NISCH KRT10 ZNF3 CNKSR1 DDX6 SASH1 ADAT1 LRRIQ4 MAFK ZBTB46 MBD1 MAFF SLC45A1 TJAP1 KCTD7 DRG2 BEX3 TRMT11 UACA GABPB1 NLRX1 SFXN1 SACK1H TMEM181 RNF149 PAXIP1 SLC35E1 TNPO3 RNF216 RBPJ AARS1 ARAF KDM5D SEC14L1 ELAVL1 SUN2 CREM TIMM17B PKNOX1 TUBE1 FGF13 MIA2 RAC1 TWF1 TMEFF2 SLC25A32 ADAMTS18 NKIRAS2 RWDD3 INPP5B LRRC15 ATL2 TMEM86A MRPL46 NANS ARFGAP1 ZNF667 TMEM14B ZBTB8B SCMH1 TMEM69 UAP1 TMED8 ZNF69 SAE1 LYN TTLL1 POLR3GL MOGS BNIP1 RASSF1 EIPR1 MEN1 PSENEN ZNF706 SCRN1 NEK9 TOM1L1 ATXN10 MYL12B STRADB SELENON TTC7A DTX4 CNDP1 AZIN1 TSN HMGN5 MORC1 STC2 KCNJ11 SLC13A3 DORIP1 BST1 CALM2 SBSN RXRB LONP1 NAT9 TMEM11 CCDC134 PRR12 PCBP1 SHB PPP1CC RASSF5 ZMIZ2 STX19 CAST NFYC NHLRC3 PPM1F ACOX1 DDX17 GAPVD1 TPP1 TMEM131 ABTB1 CYP4F22 CCNK SIX2 PAK4 HNRNPA2B1 CKS1B PATL1 ANKMY1 PDE4A EIF4A3 PINK1 MFAP5 CERT1 SDHAF1 SLC25A39 TOM1 BEND6 ZNF875 DERL2 VCF1 ABRAXAS1 TEDC1 NTN5 PPP1R8 NALF2 HPR PPIP5K2 TMEM128 CCN1 SYNCRIP POC5 RBM4 MCEE GRWD1 MAMDC4 FBXL12 RAB5B KIF3A MAPKAPK3 IDO1 CD109 TMEM165 AZU1 BRSK1 CSNK1A1L ITPRIP MTR ZMYM4 ARPP19 FBXO17 IDH3A HS6ST3 JAK1 SLITRK6 BMERB1 COL6A1 RDX UBR4 C4orf46 MRPL49 MOXD1 PLCD1 KCTD19 SLC9A6 ITFG2 CPPED1 ILF2 UBL4A FAM111A CCDC81 LMBR1L ARL5A BSND POLR2D ANAPC5 ZSCAN16 PLXDC1 RAD51C FOXP1 SCFD2 TMEM109 MAPK7 CALCOCO2 ARRDC1 HAUS7 PLEC DBN1 NOL6 DLG4 DEF6 LTBP4 CLDN15 PTP4A2 ATP6V0D1 E2F6 PMM2 BTBD2 CDC42SE2 SYNE2 CLVS1 PRSS8 SCLT1 SYNC DYNLRB1 COQ9 NDUFB8 TLE5 ARID5A SLC25A28 TRAF3IP2 DHX15 PI4KB CDYL ANKDD1A ACP7 MKLN1 TMT1A RBM22 SEC23IP SEPHS2 ITM2B DND1 SP2 CCDC59 PLA2G5 OAZ1 TSPAN31 KDM2B KDM5C CPXM2 CIC MIB1 PIN1 GHDC SNAPC2 HBA2 POP4 TMEM63A SIPA1L3 CABIN1 SDC4 ZCCHC9 SLC23A2 EDEM1 FUCA2 EXOC6 C5orf15 SPZ1 PPP1R9B HAT1 MYO18A MBTPS2 NCSTN FAM110B KLK3 CPAMD8 RCN2 XRCC6 SYNGR1 MBTPS1 PRAF2 RUSF1 C9orf40 SYMPK PDCD5 YBX1 SERPINB13 CYP2R1 LMNB2 ARHGAP19 TRMU NEURL4 CUL1 GPRASP2 ETHE1 TSPO MRPS2 CCDC92 SMC6 SH2D3A CENPT RPS6KA1 GET4 ABI2 SLC27A1 ERICH1 YWHAG ADIPOR1 PHF5A TLE2 GYG1 CCDC68 PICALM MVP DCUN1D3 TTC31 ZCRB1 B3GNT9 GNPTAB DUSP11 TAF12 DNAAF5 AEN SLC2A4 TRIM41 SINHCAF GEMIN4 FAH UBA2 QSOX1 PPP3CC EXTL3 SLC25A33 PTGFRN ARMC5 PDE7A SMARCA2 ARSB SRGAP3 SRRD GPATCH4 DHX9 CISD1 TSHZ1 CDR2 OTUD6B ATP5IF1 CDK5RAP1 LCMT2 HIGD1A ZNF629 ESR1 CLCA1 NEK6 CBX6 DLGAP4 TMEM209 ZC3H15 ZER1 CREB3L2 ZCCHC3 SLC6A8 ADGRG5 KHDRBS3 UBAP2L LDLR TMEM14A QRICH1 BHLHE40 ATG4A ARHGEF10L CDAN1 CYTH1 HIKESHI PPP2R5B MYO1C ATP6V1E1 RNF170 HIF1AN RAB35 GCN1 ORMDL1 SQOR HSD17B13 FOXRED2 SCARB2 ATAD2 ANOS1 STEEP1 GLIS2 CGRRF1 MAEL IL15RA LHFPL1 GPAM IL20 TCAF1 KDSR RC3H2 RNF8 SFXN4 ARHGDIA SLC12A9 KIF13B LMTK3 MLYCD CCNY CASP8 MISO1 ATRIP DOT1L NPEPL1 HNRNPH3 POLR3C HSP90B1 NOD1 NIT1 IFT38 TPBG EVC ITGB1 ZDHHC14 PLEKHG5 IGHMBP2 VPS37B C19orf12 DHDDS MOSMO DNM2 TIAL1 DLX1 EHMT2 TFAP4 KDM1A EVI5L LARP4 HDAC6 SHLD2 DCBLD1 ARFGAP3 ETNK2 ECHS1 ID4 CAPZB MYO9B YIPF4 EIF3J OMD ALDH8A1 L1CAM USP11 ZNF451 PHF1 SRCAP UROS NR2C1 EIF2S2 DDAH1 FLOT2 TNFSF8 SLC25A46 MYH9 BET1L CTNNAL1 ANP32E ARL16 PLXNB3 TUG1 TASP1 HDIP1 INPP5K TUFM ANKRD34C LIMK1 CLNS1A ABCC1 GMFB WDR70 ACVR1B RHOB PDCD7 PLAGL1 KIF9 TMEM132B SEC31A RALGAPA1 PVRIG SH3GLB1 FSAF1 CCNDBP1 NTRK2 TLE4 BBS1 ALG9 FBXL19 ARHGAP27 PNO1 TMEM41B CUL4B SNX2 PHF11 LPCAT3 UPF2 PI4KA TNK2 SHARPIN TBC1D24 MTHFS MMAA KCNH8 PLAA MATCAP2 EEIG1 RFX1 ATP6V0A1 CERK PSME4 CLDN18 STAMBP CASC3 RAP1B EXOSC7 COXFA4L3 FANCM SNX33 ARPC2 RNF111 RPL9 NPM3 NEBL PDE1C CDON FBXL20 ZC3H6 VPS18 GUCY1B1 SGSM2 SNRNP40 VPS39 DHX37 ST3GAL1 ADHFE1 CRK ZRANB3 LYSMD4 PPP2R3C MED30 G6PD RRBP1 PRPF8 TP53RK SIK3 MEMO1

Column: pcbi.1007460.s020.tsv--OutgoingRepressorLinkGenes
Genes (1299): RING1 PWWP2A NECAP1 RNF10 TEF N4BP1 GASK1A NRDC XIAP DNASE1L1 WDTC1 DYNLL2 DNAI2 ZNF394 GATAD2A YTHDF2 SNX1 PHF14 PFDN6 MRPL34 EFNA1 SPG21 UACA UBE2E2 KDELR2 LCP1 AP3B1 PA2G4 TECPR2 EXO1 LMAN2L LIX1L ALG14 ECSCR HNRNPF HIKESHI HNRNPUL2 RFX5 UQCRC2 FBXW7 FLOT1 FAABTP TSPYL4 ZMYM3 UBQLN2 DDX43 ATRX LSM12 HIGD1A F8A1 BMP5 DEFB129 TMEM214 MAPK1IP1L ELN SLC19A2 YPEL5 SORL1 PTPRU MTCH2 ZSCAN18 YWHAG NACC1 MACROH2A1 FOXO4 GNAQ CBX7 FUT4 ANP32A MRPS6 GGA2 MCTS1 PABIR1 ORAI1 N4BP2L1 CD302 RBM19 KRT72 LUC7L3 AFMID PTPN3 CYB5R3 DCBLD1 DOCK1 SP100 ZNF598 CHMP1B PLEKHF2 DSTN HPS1 NFATC1 CELF1 ANKRD17 NOX4 SUPT6H GPR155 PKP3 BRCC3 COPB2 CHERP USP5 UBTD1 LDAH BMAL1 LYPLAL1 SPRYD4 SYNGR2 CALCOCO2 AP2B1 C1orf198 TUBB GPR146 ZBTB22 BHLHE41 ANXA11 PLXNA1 RAB35 TMEM127 PTPN9 CLK4 PRPF19 MANBA MOAP1 MAP3K4 FGFR1OP2 LMBR1L CHD4 PHF1 PCDH1 DOLK MRPL46 ZFYVE27 MFF PLAC9 BECN1 SCRIB FRS3 CD84 ZNF536 SSBP2 KCTD21 NISCH EIF4H BTBD10 EVL PACS2 ZNF275 DCTN5 MACF1 SMC1A USP53 CRK CKAP5 CHPF2 KIAA0232 PPP1R11 UBE2Z DNAJB2 TNFRSF1A LRRC47 GUCY1B1 ABHD11 TLE4 CNDP2 UBE2D3 NIP7 PLEC LAP3 HSP90AA1 NAP1L4 GNPDA2 PGBD3 PDE1C ZNF451 OSGEP CYB5D1 CRYBG3 ANKRD27 SYTL3 GOLGA6L9 SETD1B MED30 HAPSTR1 RAB6A ZFP28 DAB2 UBE2B FLT1 SNX33 MKRN2 DBNDD1 IL17RA PCSK1 CSK KDELR1 ZNF500 SIAH2 ABCB7 IMMT IPO13 YAF2 MANBAL NDUFS3 SLC35A5 C6orf47 RBBP4 FOXI1 ATP5IF1 HMGA1 DDX54 GBA1 SNX4 MAPKAPK3 WNT2B FMO2 SIAH1 PUM1 CCPG1 CCNDBP1 CHIT1 AVEN LUZP1 CIC SIRT5 LYRM1 DIS3L ZNF207 ZFAND3 BCL7B GNPNAT1 POLR1E COL10A1 SYVN1 RASSF1 LDLRAD3 TBKBP1 UBAC1 KDM4B TRIM26 FKBP15 SYS1 EXOG NAGPA IFRD2 BSPRY RNF44 KLHL25 VPS11 IL4R GPAT4 MACO1 MTMR14 MYOG CHTF8 PDZD11 BCR AKT3 RLIG1 ENAH QNG1 TRAPPC6B SATB1 PPARD C9orf40 KMT5A NPEPL1 EDC3 CYTH3 CCBE1 CHMP4A TCF12 TMX1 TERF2 RCC2 TBL1X RTN4RL2 SQOR SPNS1 CNOT10 TBK1 TTC1 CPSF2 RNF214 STK24 ARCN1 USO1 VPS35L FUBP3 TNRC6C PGBD1 PDCL3 PPP2R2D ANGPTL1 LTA4H RBM7 DENND1C RAB21 NKIRAS1 PHETA1 PPP4R3B SF1 ZBED11 NET1 PPP2R3C POGLUT3 NLRX1 ALG9 DNMBP TINF2 SEPTIN6 COX10 HERPUD2 BCL2L12 ANAPC16 PNPT1 INSM1 EDC4 RHEB POMGNT1 AP3D1 BAIAP2L1 DOCK7 VGLL4 MORF4L1 FOSB PHACTR4 USHBP1 PTPN14 USP46 CHCHD7 MOV10 ZNF71 S1PR3 NUP210 ARL14 ELF2 LZTR1 TCP1 C6orf89 EI24 AP2M1 OASL TBC1D10A NOP2 MITD1 PATL1 S100A11 SH3RF3 FBXW4 RPS6KB2 ZFAND1 UBE2D4 LRRC41 DPP9 SYTL4 EZR GLRX2 DAZAP1 MAPK10 LRRC8E HSPB3 SCMH1 APOC3 TULP3 FBXO11 PGM3 ADAMTS4 TIAL1 SS18L1 ATG4D ERLIN2 FDXACB1 GJA3 USF3 ABCG1 BRF1 COL1A1 ZNF584 C17orf58 GLI1 AMIGO1 ELOVL1 PPP1R1C TSKU PIP WDR26 B4GALT3 ITFG2 ZNF362 DKC1 LRRC19 DEPDC5 CYB5R2 HMGN4 PRICKLE3 RNF130 DDX23 APOC1 MAFK ORAI3 PDCD6 CIZ1 PARM1 PPP1CC RPSA2 CCDC157 NR1H3 SHISAL1 PANX1 ARID3B FLRT1 TSHZ1 BCL2L11 HEYL WIZ APOA1 TBC1D20 DDX51 ALDH2 TNFRSF17 TRIM36 CCDC9B LEPROT RNF7 BICDL2 CXCL10 UPK1B DDAH1 DACH2 MYCBP TSC22D4 GRHL1 DTX3 SH3TC1 COQ10B KIF3C SF3A1 CHP2 TPTE TTC27 ARHGEF11 LARP1B ANKS6 VCF1 MTHFD2L NGRN OTUD6B ZCCHC7 TXNDC15 CFAP52 BCDIN3D RANBP6 PIP4K2A ARNT SNX22 RNF111 SMOC1 FHIP2B IMPA2 PAX9 TPP1 PXMP4 LRRC4B PFKM WWC2 NUDT7 TAF1B YBX2 MUC17 LRRC24 STAC SLC23A2 ATP1A1 PKP2 SNX29 TMEM185B RASD2 ING5 CHKA STK25 UBE2D2 PIP4P1 DHX34 CA14 NKX3-1 CTDSP2 MINDY1 SYNC ALDH9A1 DCBLD2 AP1M1 NUDT3 LPAR2 MAST2 NSMAF PDPK1 ZNF639 YME1L1 USP4 MBLAC2 TCFL5 PCP4 UBR7 ANXA4 CHRDL2 NEK6 ST6GALNAC6 CUL9 EDDM3A ASAP3 SH3GLB1 RPP30 STK38L ARHGEF9 THAP3 ACTR3 ARHGDIG CRY2 C19orf53 RSPO3 TAPT1 TMED9 GBF1 SKP1 MARCKSL1 TRAPPC2 NIT1 FGFR2 EIF2S1 PARP15 TMPRSS4 SAA2 RAP1B LRTM1 CABIN1 SRCAP ZBTB7A PTPN21 VPS37C STK36 SMARCA4 CREB3L4 BORCS7 SAMD3 COPS2 RNF220 PRKN MYEF2 TRIM63 ADPRH DBP TNK1 TET1 NFYB FCF1 AKT1S1 HRH1 MORC4 ERGIC1 FAM241B PPP2R5B MTR CEP164 S100A12 MRPS22 ODF2 YARS1 GSTM1 GUF1 DYRK1A MSI1 SRP54 SMPD1 ZNF19 KCNAB2 B4GALT5 SLC43A2 SEMA3B OTUD7B PIK3IP1 PIGM PSTPIP2 PAFAH1B1 BPNT1 NASP SCFD1 MBOAT2 AP3M1 DOLPP1 HSPA8 MLLT3 BLCAP RAB20 DNAJC14 CMPK1 FAF2 SMG7 KLHL22 HIGD2A FOXN3 RFX1 SLC27A1 POMP EBF4 KATNIP TMEM39B CEP120 GGT7 IFT25 SGK3 RAB11FIP5 EPYC POLDIP3 RPAIN TMEM263 NUMB PDCD7 DSG3 HSPA6 LDHB RBIS CTR9 BUB3 USF2 ARMC8 ATP2A2 CDC23 STAMBP FCHO2 CIRBP COPS7B METRNL GDE1 SDC1 RABGEF1 COL8A1 TMEM120B WBP11 ZNF875 RHOA MYH7 LRRC28 PLEKHM2 TSEN34 PSMG2 OSR2 ZNF37A SLC49A3 TJAP1 CUEDC1 RAD51C CHD1L EIF5B C11orf24 AKIRIN2 SGSM2 SRGAP2 CDKN1B MIEF2 CRKL COX7A1 MRFAP1L1 ANKRD1 C1orf115 NBN ZMIZ2 STX4 RUNDC1 MYO9B UFSP2 ZFP36L1 CISD1 LIX1 RAD23A PEX13 DDTL PPP3CC SLC35A4 HAPLN4 SEMA4A LRATD2 CRLS1 COL18A1 DUOXA2 VPS26B KRT81 TCEA1 IFIT1 KLC2 SEC16A PIK3R3 MED24 RNPS1 PDE4A PABPC1L2A HYLS1 PTTG1IP OLFM4 VPS39 INSIG1 CKAP2L EEPD1 AARS2 TOB1 FBXO10 CDC50B RRP1B WDR77 MXI1 ST3GAL3 UBL4A CAP1 GPT2 EVPL PTMA NUDCD3 UBR3 GAS2L1 PTBP1 TESK2 TM6SF2 BBS1 MPZL1 IDH3A FAM120B MMP11 ELP2 SPP1 ZC3H3 CIMAP1C KDM5C MSR1 GABARAPL1 CD3D TNIP2 SNX2 ZNF143 BPGM AGAP1 C2CD2L EDNRB INPP1 RBP1 GANC BCL7A HYAL2 ZBTB7B EAF2 RCL1 SELENON STYX CALCOCO1 EXTL2 GNG12 ENOPH1 GSS C6orf62 PARS2 C1QC PPP5C TAB1 UBQLN4 SETD6 GNG7 SETDB1 RAB5B PPM1G MRPL16 QRICH2 PDCD6IP GALC TUBD1 CDV3 POTEF LTB HERC5 PPP1R3F TSPAN17 POM121C PPM1D CWF19L1 SLC35A2 TMEM63A PCDHA3 ARFIP2 COLEC10 PSMD1 ZNF142 ASH2L DCTN4 FCGBP PLEKHA5 SHISA5 EIF3A CSTPP1 DDX18 HNRNPH3 FAH TGOLN2 MYL9 ARSD ZNF862 ZBTB17 HNRNPA1L2 TSPAN31 CDS1 GAS2L2 ZNF532 RUFY1 TSPAN14 SDR16C5 YIPF5 RPL10 HNRNPAB DCAF12 MAT2B TOP2B ANGEL2 IGSF10 ASB8 ST13 IKZF4 GBA2 ZMYM5 UBE2L3 KHDRBS1 UAP1 GGCX SDHD WDR35 HIBADH AMPD1 USP42 AQR PRKRIP1 EIF4EBP2 COMMD9 SLC1A5 REN ATP13A3 EIF3E TCERG1 KRT6B DENR SETD7 TPD52L1 MKRN1 FGG ZNF571 NUCKS1 IP6K2 TTLL12 DFFA PPME1 PACSIN2 ADH5 ABL2 ZNF24 RYBP NUP54 TBCB MED29 PRKDC MLC1 CROCC ACVR1 LGR5 GEMIN4 THAP11 XYLT2 UBXN2A EMILIN3 ZNF282 NIF3L1 LRRFIP2 TMEM41A BTG3 ERBB2 VAMP2 HEATR5B SENP1 TRNAU1AP MAPK1 ISY1 SYT3 GLRB FBXW5 EZH1 QSOX2 PPP2R2B USP19 HOMER2 STX6 TADA2B TLK2 GMEB2 CENPB PRPF18 TRIM4 STAT5B UTP11 SPRY1 CYFIP1 PHF21A FBLIM1 SURF4 SNX5 HACD3 ZSWIM6 CAB39 POU6F1 UBTD2 SCN7A MATR3 PABPC4 KLHL12 C1orf210 NOLC1 BCAS3 SPRYD3 RMP64 SYNPO2 CRNKL1 C1orf216 SGSM3 DDHD1 STK38 TCOF1 TOMM5 ITPK1 SMC1B TBC1D22A THOC7 PITX1 LNP1 CX3CR1 HOXD10 TPM4 PRR15L CLASP2 PPID TRIM14 CDH20 BAHD1 CEMIP2 TTC9C RTL8B RNF13 OAZ1 SMARCC1 PBX3 TXNL4B COG2 IDS HAO1 STX17 RRAGA NCSTN WWP2 AIRIM BCL3 PDIA5 DNMT3A L3MBTL3 TMBIM6 HOXB13 TCTA ITPRIPL2 RTN4 APH1A PLEKHM1 DDX6 UBR4 DCTPP1 ESYT2 ZNF607 ASF1A MAGEA12 UBE2R2 GART RIPK1 FKBP4 SETD3 VPREB3 MMAA BTF3L4 RBM15 FCRL4 ZNF766 PER1 THUMPD3 NDUFA5 SELP ANXA7 RNF144A ATG4A CPEB3 NSFL1C SMAP2 NSUN4 TMEM144 AIFM1 ATP9B TRIM8 RNMT MADD SH3D19 PDXP ODR4 TSLIG3B KLRK1 RNF149 USP25 SQSTM1 ZFYVE1 OSBPL9 PCMTD1 TGIF2 NF2 SAR1B ISCU PIP5K1C ITSN2 CDH5 ACVR1B TFDP2 NLRP2 IQSEC1 TSLIG3A MRPS18A TBX3 CHCHD3 BICD2 ANKRD13D CNR2 PSEN1 MAP3K11 LBR SLC71A2 PTPN6 DEF6 METAP1 MYO18A VAPA PDZRN3 BBS9 SYNGR1 LRRC49 HK1 PLIN3 SFXN1 ATP5F1E HGSNAT ZFP64 VAMP7 BRWD1 PHC2 RAB2B KIF7 CHIC1 FBXO25 GALE COXFA4 EXD2 ACP6 ESRP1 KPNA1 TBX4 CD320 VPS26A BCL2L1 ZDHHC18 CHMP4B BOD1 FOXA1 ATG2A ANKRD54 PTCHD1 TBC1D25 PRDM4 LEMD2 TUBB6 ARRB2 C1R RNASE1 ADARB1 CFAP36 CTNND2 CKAP4 C19orf12 CTTN FUNDC2 UBP1 TJP2 RETREG2 TAF9 HSPBAP1 ACSS1 DCTN1 RHOT1 MAP3K3 DENND1A FOXD2 GKN1 BACE1 CALM2 ZFAND5 PRMT2 NEURL2 SRRT ZNF350 SAMD13 STARD7 UCK1 MYL12A GLYATL1 TMX2 CIAO2A NLK DYNLL1 NEBL MTHFD2 VPS4A TIMM17A ILRUN RRM2B TMEM115 WDR41 EEIG1 VASP RPS6KA1 GDI1 ITPKB CREG1 STX18 SRA1 TTC39A PPP3CB PEX19 LRCH3 BSG SYNM MCOLN1 CPPED1 SLC71A1 ZMIZ1 PMFBP1 AK3 CLRN3 YIPF3 HINT3 UBTF LZTS2 PCYOX1 KAT5 SUN2 PPP2R5E NOP53 PDGFA GOPC PIK3R2 CSRNP2 CAST SMG6 TLE5 LRRC59 MAGEA2 SCLT1 TOX4 ADSS1 NVL DGCR2 RYK RPTOR GNPDA1 KRCC1 PIP4P2 CFAP100 RAB11FIP4 PPP2R5C IVL PPFIA1 SSB KCNK1 ADIPOR1 LSM1 SPTBN2 ATP6V0E2 LTB4R2 DDOST PYCR2 NTAQ1 OSBPL5 CASP6 ZNF572 ARHGAP42 WDR1 PPP2R1B ATXN7L3 DCAF11 PUM3 YTHDC1 SALL1 MYO18B ZCRB1 SDCBP SNX24 HM13 AMFR NCBP2 TUT4 SCRT1 JMY DYRK2 PTGFRN HMCN1 MED21 EMD MPDU1 ZNF33B DHX58 PMF1 LIPT1 MCRS1 PIK3C2B CCNI TMEM41B NXPH3 DORIP1 SLC8B1 CS SDF4 FOXJ3 MAP7D1 PI16 RBM8A DNAJC4 EIPR1 PSMC2 VASN E2F6 ZNHIT6 RAVER2 BCLAF3 CDCA2 MRPL33 AGK UGP2 TOLLIP RPRD2 PIGP ZNF3 PTPN12 FOXRED2 TUSC3 ZNF853 LEP ZER1 ADPGK LARS1 DKK3 IPO8 TACSTD2 CREBL2 LIMA1 CLCA4 ULK3 RPRD1B BABAM2 FAM168B CDCA4 TBCCD1 LEPROTL1 LDOC1 CNNM4 BEX4 EIF2AK1 C1QB CASTOR1 LITAF H2AZ2 SEPTIN9 CRB3 MLX SIPA1L2 NFIA RNF215 SKI CHST12 TMEM143 DDX10 GRINA SH2D3A CYP2R1 KCNK6 HDAC7 HSDL2 EFNA4 C19orf25

Column: pcbi.1007460.s017.xls-DU145_ImpactGenes-Gene
Caption: and overexpressed for radioresistant vs. radiosensitive. The majority of gene names are shown. See **S5 Table**  Impacts of differentially expressed genes with directly underlying copy number alterations on known radioresistant marker genes.(XLS)  Click here for additional data file
Genes (282): PRAG1 TRIM31 LIPG FOS GSTM3 IGFBP5 SEMA3A CYB5R2 TFPI2 SLFN13 IL7R GYG2 CLVS2 PLP1 INA EGF RADX GRM6 CDCP1 CSPG4 SERPINB5 BDKRB1 COLEC10 ARL4D SFTPB CD22 BEX4 ZNF862 BCAT1 SHROOM2 SLC8A3 TET1 CAV1 TTC9 MEP1A PLEKHA2 BEX2 TNFSF10 DIO2 GSTM4 PLCB2 SH3PXD2A WNT11 TMEM233 ASMTL AOPEP MARCHF3 CA2 GPR27 ICAM5 AHRR STARD4 SDR16C5 GIMAP6 SMARCD3 DLX3 ZNF711 PRDM6 CSRP3 GHDC PDE3A TMEM158 CFAP70 IGF2BP3 GPR143 LYPD5 GSDME PLPP4 PDK2 DNAJC22 TMEM25 KITLG FBP2 MGAT3 COPZ2 ITGA2 SLC37A1 ARRDC4 MYPN HUS1B IL3RA GRPR SLC6A7 FBXW10 ST3GAL1 SLCO4C1 LGALS8 KIAA0040 C14orf180 RAB33A PTGR1 CFI CLU P2RY6 SLC8A1 SLCO2B1 TUBB2B TMEM45B NFE2 RNASE7 PI16 SH2D6 AKR1B10 FOLR1 SLC40A1 FZD7 PKIB OR13A1 BEND4 ANOS1 CYP2U1 ABCC2 BMP4 TPPP RPS6KA6 PLPPR3 HLA-DMA ALDH1L2 SGCZ AJM1 IRF7 NTNG2 BARX1 CARNS1 MAP2 RNF150 SEMA7A TNFAIP3 LAMC2 TNFRSF11A PDE4B VGF CA12 RAB40B FBXW10B NRXN2 PRUNE2 PLD6 PTPRO UNC5B WSCD1 STAB2 PNMT HOXD8 SUSD2 ADAMTS9 MCAM PITX2 HLX PPP1R3C MCTP1 PDCD4 FRMD4B MAL2 ETV7 UBQLNL PCYT1B METTL13 SPINK1 TMIE IRAG2 ANGPTL2 GIMAP1 ADCY10 AKR1B15 PATE1 CCDC136 EVI2B CDC42EP3 CPA4 NRCAM SLC1A3 TENT5C NR2F1 PLAT IGDCC3 CGNL1 PGBD5 CLIC6 IL7 KCNQ1 PCSK5 TEDDM1 FRMD6 KCNE1 TMEM156 HPN SLC18A2 EPB41L4A IRF8 TAGLN LRAT DNAH5 CBR3 CXXC5 TP53INP1 TREH ST8SIA5 OLFML1 SUCNR1 MTURN CAV2 JAML BMP5 PNMA6A ASS1 HDAC5 ADAMTS14 SLC30A3 SCARA3 EPX FLRT1 GAB3 MAP7 SOX17 PLAAT4 MRC2 TNFRSF11B CLIC3 DORIP1 ATXN1 SNTB1 FOXL1 TTC32 STRA6 ZNF496 POT1 NPNT ATP8A1 MSRA MAPT HOXB9 SEMA3C NIPAL4 ST6GALNAC2 LEF1 RASL10B EOMES GSTT2 DLX6 TAC1 RHBDL2 KLB SEMA5A SPINK5 SOST FAT2 BDKRB2 DDIT4 NMNAT2 PLBD1 TMEM92 ADGRA2 CPS1 MMP24 SMIM43 GET3 PGCKA1 NGF EYA4 MATN2 ANAPC16 SACK1A NPTX2 SDR42E1 FRAT1 TLR2 FST PPEF1 NGFR FBP1 SF3B2 F2R GLT1D1 JPH1 GRAMD2B TSPOAP1 CNN1 CCDC3 SLC47A2 TRIM54 APOC3

Column: pcbi.1007460.s017.xls-DU145_HighImpactGenes-Gene
Genes (158): CFI PLBD1 CXXC5 ST3GAL1 C14orf180 UNC5B RASL10B FZD7 ASS1 TUBB2B IL3RA FOXL1 SEMA3A CLU EVI2B SMARCD3 ANOS1 CYP2U1 GET3 ZNF711 SLC40A1 MATN2 GAB3 TRIM31 TMEM92 METTL13 LEF1 BMP4 SNTB1 ANGPTL2 CD22 NGF FBP2 SHROOM2 ANAPC16 MEP1A PLAAT4 MGAT3 KCNQ1 KIAA0040 HOXD8 SH3PXD2A CLIC6 ATXN1 GHDC CSPG4 RNF150 SOST PLCB2 PTPRO CAV2 FST RAB33A AKR1B10 GSTM3 TMEM156 P2RY6 RNASE7 IL7R CNN1 MAL2 STARD4 PNMA6A GSTM4 NIPAL4 FAT2 NPTX2 TLR2 SPINK1 IRAG2 ZNF496 SEMA7A FRMD4B ADGRA2 MCAM TMEM158 SOX17 PLAT HLA-DMA SERPINB5 CA2 INA NR2F1 CSRP3 CCDC3 SLCO2B1 CPA4 MAP2 SLC8A1 PDE4B TNFRSF11A CAV1 ETV7 SLC37A1 AOPEP AKR1B15 RADX GRAMD2B TAGLN GSDME KCNE1 TNFSF10 PI16 GIMAP1 CLIC3 DIO2 NRCAM CYB5R2 STAB2 MTURN CBR3 BARX1 VGF IRF8 ADAMTS14 MCTP1 F2R COLEC10 CDCP1 BMP5 GPR143 NGFR APOC3 FRMD6 SDR16C5 MSRA SACK1A IGF2BP3 ALDH1L2 RHBDL2 CDC42EP3 SPINK5 SLFN13 PNMT LIPG FLRT1 ADAMTS9 SLCO4C1 FOLR1 JAML DDIT4 FBXW10B CLVS2 BEX2 ITGA2 IGFBP5 STRA6 TTC9 FOS ST6GALNAC2 ARL4D GRPR OLFML1 TSPOAP1 BDKRB2 SCARA3 SEMA5A PDK2

Column: pcbi.1007460.s017.xls-DU145_PredictiveForTCGA-Gene
Genes (60): CLU CNN1 MTURN PLAT KCNQ1 GSTM4 CXXC5 SLC37A1 GIMAP1 ZNF711 AOPEP SCARA3 TTC9 CLIC3 RHBDL2 TLR2 AKR1B10 FST SEMA3A CA2 IGFBP5 ANOS1 LEF1 SH3PXD2A TAGLN GSTM3 ASS1 SNTB1 GRPR SOX17 ITGA2 MGAT3 STAB2 RNF150 ADAMTS9 NGF VGF SEMA5A STARD4 SERPINB5 FAT2 SLCO4C1 STRA6 ADAMTS14 SPINK5 NPTX2 ARL4D ETV7 FOXL1 GAB3 OLFML1 KCNE1 CLVS2 PLAAT4 NR2F1 RNASE7 MEP1A TNFSF10 IL7R PLBD1

Column: pcbi.1007460.s017.xls-LNCaP_ImpactGenes-Gene
Genes (39): KIAA0408 RAB34 LYPLAL1 GRIK2 CACNA2D4 TCIM PGCKA1 SLC2A14 RALYL POPDC3 GNB3 GPRC5A DUSP10 P3H3 ADAP1 FHL5 CDH19 NXPH4 RELL1 ARHGAP18 OR51E1 PAK5 SPTLC3 CHRM3 PRDM1 VNN2 PDGFC DCC GLRB FERMT1 FYN MAN1A1 RNF217 CLEC1A PKIA PSMB9 GPR19 ANOS1 TDRD6

Column: pcbi.1007460.s017.xls-LNCaP_HighImpactGenes-Gene
Genes (27): PDGFC KIAA0408 ARHGAP18 MAN1A1 PSMB9 PGCKA1 LYPLAL1 POPDC3 RNF217 GLRB ANOS1 GPRC5A DCC VNN2 FYN RAB34 RELL1 FHL5 CLEC1A SLC2A14 CDH19 TDRD6 CHRM3 TCIM FERMT1 DUSP10 PAK5

Column: pcbi.1007460.s017.xls-LNCaP_PredictiveForTCGA-Gene
Genes (14): PGCKA1 LYPLAL1 DCC MAN1A1 ARHGAP18 GLRB PAK5 TDRD6 FHL5 CHRM3 KIAA0408 CDH19 PDGFC FERMT1

Column: pcbi.1007460.s016.xls-DU145-Gene
Caption: showed putative direct impacts of the underlying copy number alteration on the expression level (**S4 Table**)  Differentially expressed genes with directly underlying copy number alterations for DU145 and LNCaP.(XLS)  Click here for additional data file
Genes (327): HPN CD22 FRMD6 IL3RA EVI2B TEDDM1 CALHM3 SLC37A1 SCARA3 AKR1B15 LIN28B MATN2 NFE2 SGCZ GIMAP1 GLT1D1 CYP2U1 BARX1 CNN1 CFAP54 AOPEP TMEM92 CPS1 GSDME GIMAP6 RADX TTC32 PDK2 UNC5B TP53INP1 STARD4 RASL10B GYG2 IRF8 PLPPR3 ZPBP2 PDE3A TTPA SLC40A1 IQCF1 PCSK5 GHDC IRF7 OR4K14 ETV7 SFTPB GRK7 BEX4 FRAT1 ST6GALNAC2 SOX17 HOGA1 TRIM54 ADCY10 MCAM RPS6KA6 PLP1 MYPN HMSD TNFRSF11B FOXL1 PLD6 G6PC1 CLVS2 MAP7 FBP1 TNFSF10 PGCKA1 SPINK5 IRAG2 TFPI2 ADGRA2 ARL4D FZD7 VCX2 ASS1 RNF150 KITLG COPZ2 EPB41L4A PLEKHA2 AJM1 MARCHF3 PTPRO ST8SIA5 PRUNE2 CSRP3 SOST TMEM158 PLPP4 TAC1 ANGPTL2 CPA4 SNTB1 TRIM31 HOXD8 KIAA0040 TEX47 EPX COLEC10 ZFP42 LYPD5 TSPOAP1 CFAP43 ANAPC16 PPP1R3C POT1 HUS1B PCYT1B STAB2 SEMA5A SLC1A3 PNMT PGBD5 CFI HLA-DMA FRMD4B FAM9A SEMA7A KCNE1 DEFB136 SH3PXD2A LRAT NCOR2 CDCP1 PLBD1 TTC9 TAAR9 KLB SUSD2 SLFN13 LGALS8 DIO2 CFAP70 IL7R NPNT TNFAIP3 PDE4B CLIC3 CCDC136 TREH FAT2 DNAH5 SDR42E1 FBXW10 P2RY6 GRM6 EGF PTGR1 DNAJC22 OR51Q1 OR51C1 PLCB2 RAD51B CARNS1 CXXC5 SLC6A7 NRXN2 CAV1 SLC8A3 GSTM3 ATXN1 GPR27 PATE1 SACK1A SLC18A2 SUCNR1 C14orf180 FST OR13A1 TMEM156 IGF2BP3 NTNG2 CDC42EP3 TMEM45B NAT16 SLC47A2 SDR16C5 ADAMTS14 SPINK1 CA2 PNMA6A GSTT2 IGDCC3 SLC8A1 IL31 MRC2 ZNF496 BMP4 BCAT1 SLCO4C1 SERPINB5 FOLR1 SLC30A3 ANOS1 STRA6 DLX3 NMNAT2 IL7 INA ARRDC4 TENT5C AKR1B10 APOC3 ITGA2 RNASE7 GSTM4 TNFRSF11A NREP HOXB9 BMP5 BDKRB1 PKIB PDCD4 TAS2R41 KRTAP13-4 SF3B2 CAV2 PLAT TLR2 EYA4 GRPR CYB5R2 PI16 ZNF711 AHRR SEMA3C PLAAT4 CGNL1 ATP8A1 FBXW10B KCNQ1 CCDC185 PRAG1 CLIC6 METTL13 MTURN KANSL1L ALDH1L2 TET1 DDIT4 WSCD1 OLFML1 LEF1 PITX2 GET3 FBP2 MAL2 BEND4 MCIDAS GSTT2B CCDC190 ABCC2 RAB40B OR11H12 TAGLN FOS ICAM5 NIPAL4 MMP24 NGFR NR2F1 OR51B5 TMEM233 MAGEB16 APOL5 LIPG TMIE BDKRB2 MTARC1 JPH1 SLC17A3 CLU MCTP1 VGF EOMES JAML SEMA3A GAB3 BOD1L2 TSPEAR NGF SH2D6 GRAMD2B LAMC2 PPEF1 MEP1A DORIP1 CCDC3 CPLX4 MGAT3 PRDM6 ADAMTS9 SHROOM2 TENM3 HLX GPR143 ASMTL HDAC5 IGFBP5 MAP2 TMEM25 CSPG4 DLX6 NPTX2 FLRT1 UBQLNL SLCO2B1 WNT11 OR51A2 TUBB2B AIPL1 ST3GAL1 CA12 ZNF862 RAB33A CBR3 MSRA F2R OR4D1 BEX2 MAPT NRCAM RHBDL2 SMIM43 SMARCD3 TPPP

Column: pcbi.1007460.s016.xls-LNCaP-Gene
Genes (50): FYN CHRM3 CDH19 POU3F2 TDRD6 TSPY1 GPR19 OR51E1 NR0B1 KIAA0408 TSPY3 GRIK2 ARHGAP18 RNF217 PGCKA1 RELL1 GLRB TSPY10 TCIM SLC2A14 RAB34 TSPY4 PRDM1 PKIA TBC1D32 FHL5 ANOS1 GNB3 OR5D3 LYPLAL1 PAK5 PSMB9 VNN2 PDGFC PIANP CLEC1A CACNA2D4 DCC FERMT1 ADAP1 P3H3 MAN1A1 RALYL SPTLC3 MTCL3 NXPH4 GPRC5A DUSP10 TSPY8 POPDC3
